Paper: PMC10806268 (part 107 of 167)
Source: Rummagene, which extracts columns of genes from supplementary tables. Genes are given as human symbols even where the study used another organism, and not in the table's order.

Column: mmc5.xlsx-h_all_v2022_1_Hs_symbols-Unnamed_389
Genes (488): ABHD12, ABRAXAS1, ACKR3, ACSM5, ACTN1, ACTN2, ACTR1A, ACVR1B, ADCY4, ADGRV1, ADIPOQ, ADNP, AGBL4, AGTPBP1, AK4, ALDOA, AMDHD2, ANAPC2, ANAPC5, ANK2, ANXA2, ANXA8L1, APAF1, APBB1, APOA1, APOH, APP, AQP1, AREG, ARF6, ARHGEF7, ARMC5, ASB2, ATF1, ATF4, ATG5, ATP2B1, ATP2B2, ATP2B3, ATP5PO, ATP6V0D1, AURKC, BAK1, BASP1, BCAM, BCO2, BEX3, BHLHE41, BICD2, BID, BIK, BIRC3, BMP6, BRAP, BRCC3, BRD1, BSG, C1QB, C1QTNF12, C6, CADM1, CAMK2B, CAMK2D, CAPZA2, CARD10, CARNS1, CASK, CASR, CAV2, CCAR1, CCDC32, CCDC47, CCKAR, CCL23, CCN4, CCZ1B, CD81, CDIP1, CDK5R1, CDY1B, CENPC, CENPW, CFAP298, CFP, CHMP4C, CHPT1, CHRDL1, CHRFAM7A, CHRNA9, CHRNG, CLASP1, CLASP2, CLIP1, CNOT7, COL21A1, COL5A1, COPG2, CRB1, CRB2, CXCR4, CYFIP1, CYP4F11, CYRIB, DCUN1D4, DDX25, DDX46, DHRS7B, DHX58, DKK1, DNAH11, DOP1B, DPF3, DRD1, DSTYK, EDEM1, EFTUD2, EIF3G, EIF4G1, ELF4, ENTPD1, EPB41, EPC1, EPHA10, EPHA5, EPHA7, EPX, ERBIN, ERH, ERRFI1, ETNK2, ETV2, EXOSC5, FABP1, FANCM, FBXO6, FCRL2, FER, FGFR3, FIG4, FKBP4, FLNA, FLNB, FMO4, FN1, FNDC3A, FOLR1, FOLR2, FOXB1, FOXD1, FOXI1, FRK, FUT1, GABRA1, GABRD, GABRR1, GALNT3, GATA2, GATA4, GCG, GCH1, GCLC, GDF15, GDNF, GGA3, GKN1, GLUL, GM2A, GNA15, GNAZ, GPAA1, GPAM, GPR135, GPR149, GPR39, GPR68, GPRC5D, GSDMD, GSPT2, GSTM2, GTF2I, GUCA1A, H2BC8, HAP1, HES1, HIF1A, HLA-DQA1, HOXA13, HOXB4, HOXC9, HRAS, HRNR, HSP90AA1, HSPA1A, HSPA2, HSPA5, HSPBP1, HSPD1, HYAL1, IARS2, IFI16, IFT172, IGFBP5, IGLL1, IL1A, IL27, IL36R, IL4R, IL5, IL6, IL6ST, ING3, INSIG2, IRAK1, IRAK2, ISCU, ITGA2, ITGAM, ITGAV, ITGB1, JAG2, JPT2, KCNJ11, KCNJ15, KCNJ5, KCNK1, KCNMB4, KCNS1, KDM4C, KIF21A, KIF2B, KIFAP3, KLK3, KLRK1, KMT2B, KRIT1, KRTAP10-8, LAMTOR4, LARS1, LDB1, LEP, LGALS7B, LIF, LMAN1, LPIN1, LPIN3, LRP4, LTBP3, LUC7L3, LY6G5C, LZTFL1, MAGEA3, MAPK8IP1, MAPT, MARCHF7, MASP1, MAVS, MCTP1, MCU, MED9, MEN1, METRN, METTL4, METTL5, MICAL1, MICU3, MLH1, MPP2, MRPL4, MRPS34, MSH2, MT-ND1, MTERF3, MTOR, MTREX, MUC22, MYLK, MYOM2, NCBP2, NCF1, NCKAP1L, NCOA6, NECTIN1, NETO1, NFX1, NGF, NIN, NKX1-1, NKX3-2, NLRC5, NME7, NOTO, NOVA2, NPHP1, NPR1, NPRL3, NR4A2, NRIP3, NSUN2, NT5C3A, NUP62, NUPR1, OPHN1, OPN5, OR1D2, OR4K17, OR4M2, OR5AC2, OR5H15, OR8U8, ORC5, OSM, OTP, P2RY6, P3H1, PARD6G, PCM1, PDE1C, PDE4D, PDK4, PEBP1, PFKP, PFN2, PFN3, PGAM1, PIK3C3, PKD2, PLCL2, PLD1, PLXNB3, PMEPA1, PML, POLE4, POLR2D, POU4F1, PPARA, PPFIA1, PPP1CA, PPP1R12A, PPP3CC, PPP4R3B, PRAMEF8, PRC1, PRDM16, PRKAA2, PRKCZ, PRKD1, PRM1, PSAP, PSMD10, PSMD13, PSMF1, PTCH1, PTEN, PTGER4, PUS1, QDPR, QPCTL, RAF1, RAG1, RAN, RASA2, RASD1, RB1, RBMY1B, RDX, REC8, RETN, RFC5, RGS7, RHEB, RHOA, RHOG, RHOJ, RING1, RNASE6, RNF213, RNF25, RPE65, RPS27L, RPS6KA3, RRP8, RTN4RL2, RUFY3, S100A9, SART1, SCARB1, SCN7A, SEMA6D, SERPINI1, SETD3, SETX, SGK3, SIGLEC10, SIRT2, SIRT3, SKIC8, SLC11A1, SLC12A2, SLC14A1, SLC20A2, SLC24A3, SLC25A28, SLC2A8, SLC46A2, SLC67A1, SLC6A15, SLC6A3, SLC7A6, SLCO4C1, SLIT1, SLIT2, SMARCD3, SMCHD1, SMG1, SNAI1, SPHK2, SPTBN1, SQLE, SQSTM1, SRC, SRPK2, SSTR1, STAT3, STRN, SULF2, SULT1A4, SURF4, SYK, SYNM, TAOK2, TASL, TBC1D9B, TBX20, TBX6, TCEA1, TCF25, TCP1, TFCP2L1, TFDP3, TGFA, TGFB1, TGFB2, TGOLN2, TIMM50, TJP1, TLR3, TMBIM6, TMEM126B, TMEM14B, TMOD2, TNFRSF1B, TNFSF18, TNFSF4, TNNT2, TNR, TP53, TRIM15, TRIM8, TTLL4, TUBB1, TWF1, TYRO3, UBE2B, UBR2, UBXN4, ULK4, USO1, UTP15, VAMP2, VPS25, VTCN1, WDR48, WNT10B, WNT3, WNT5B, WNT9B, XIAP, XPO1, XPO6, XRCC5, XYLB, YY1, ZCCHC24, ZFP30, ZIM2, ZMIZ1, ZMYND15, ZNF575

Column: mmc5.xlsx-h_all_v2022_1_Hs_symbols-Unnamed_390
Genes (491): ABL1, ABLIM2, ABO, ACAA1, ACD, ACE2, ACOX2, ACTB, ACVR2A, ACVR2B, ADAM17, ADAM23, ADIPOR1, AHI1, AIDA, AIMP2, AIPL1, AKAP4, AKT2, ALOX15B, ALS2, ANAPC2, ANAPC7, ANG, ANK2, ANK3, ANO10, ANO6, ANXA1, AP2A1, APC, APOA2, APOC3, APP, AQP2, ARHGAP9, ARL1, ARL5C, ARRB1, ASPH, ATF4, ATG10, ATM, ATOH1, ATP2B4, ATP5MC2, ATP6V0D1, AZGP1, BAD, BBS1, BCL10, BHLHE41, BIRC5, BLOC1S1, BMP10, BMPR2, BPNT2, BRD2, BRDT, BTBD8, C1QC, CA9, CABP1, CACNG1, CALR, CAMK2G, CAMKMT, CAPN3, CAPZA3, CAPZB, CASC3, CASR, CAV2, CAV3, CC2D1B, CCKBR, CCL24, CCNA2, CCNB1, CCR2, CDH1, CDH26, CDK12, CDK14, CDK17, CEP131, CEP95, CHD8, CHRM5, CHUK, CLIC3, CLN8, CLSPN, CMTM6, CNOT4, CNOT7, CNOT9, CNPY4, CNTN2, CNTNAP1, COQ6, CPNE3, CRACR2A, CTNNBIP1, CUBN, CUX2, CYP7B1, DAD1, DNAJA3, DNAJB2, DPF1, DRC7, DROSHA, DUS3L, DYRK3, DYSF, EGFR, EIF3H, ENTPD2, EPB41L2, EPC2, EPHA2, EPHA7, EPHB4, EPN1, ETV4, EXOC4, EXOSC2, FAF2, FAM91A1, FANCA, FAU, FBXO40, FBXO5, FCGR3A, FGFR2, FH, FIS1, FLRT3, FLT1, FMO5, FOLR2, FOXD2, FOXJ1, FOXO3, FURIN, FUT3, GABARAPL1, GABRA2, GABRE, GABRR2, GAL3ST1, GALNT3, GATA3, GATA6, GCGR, GCHFR, GCLM, GDF3, GFAP, GJA1, GLRA1, GMFG, GMPPB, GNAI1, GNB1, GOLPH3, GP6, GPHRA, GPHRB, GPR84, GRHL1, GRIP1, GRM5, GSTM4, GSTP1, GUCA1B, H3C8, HABP4, HAMP, HAUS8, HCN1, HECW1, HFE, HIP1R, HK1, HLA-DQA2, HNRNPAB, HOXB5, HOXC11, HOXC9, HRC, HSD11B1, HSD17B12, HSP90AB1, HSPA1A, HSPA1B, HSPA5, HSPB1, HUS1, ICE1, ID1, IFI27, IFNG, IFT46, IHH, IKBKB, IKBKG, IL11, IL17D, IL4R, IL6, ING2, INO80, INSC, IRAK2, IRF1, IRF8, IRGM, ITGA2B, ITGA4, ITGAV, ITGB1, ITGB2, ITM2C, JAK2, JMJD8, JUN, KANK1, KAT6B, KAZALD1, KCNJ16, KCNJ6, KCNJ8, KCNK2, KCNS2, KDM2A, KHDC4, KIF13B, KIF17, KLHL12, KLK7, KLRK1, KRTAP10-3, LARP1, LAT, LCMT2, LDB1, LDHA, LIMK2, LMO1, LPGAT1, LRP8, LRRC8B, LTF, LY9, MAGED1, MAP3K14, MAPT, MARK1, MARK4, MATR3, MCM3AP, MELTF, MGARP, MLEC, MLX, MMP8, MON1A, MOXD1, MPDZ, MPRIP, MPZ, MRPS7, MST1R, MSX2, MT-ND2, MTCH2, MUC3A, MYB, MYLK3, MYOCD, NCAPD3, NCAPG2, NCOA1, NCOR1, NCSTN, NDEL1, NDFIP1, NDRG4, NDUFA12, NGFR, NLGN1, NME8, NMNAT2, NOX4, NPTX1, NPY2R, NQO2, NRCAM, NRG3, NTRK1, NUP210, ODF2L, OOEP, OR11H1, OR13C2, OR13C9, OR1D4, OR2B3, OR4K15, OR4N5, OR51E2, OR5K3, OTX2, OXSM, P2RX1, P2RX2, PAGR1, PAK4, PAN2, PARD3, PARVB, PCDHGC5, PCNA, PDE1B, PGAM2, PHLPP1, PIK3C2A, PIK3CA, PIK3R1, PIP5K1C, PKIA, PLA2G15, PLA2G7, PLA2R1, PLAA, PLS1, POU4F2, PPP1CC, PPP1R14B, PPP1R9A, PPP2R3C, PPP3R1, PPRC1, PRAMEF17, PRDM14, PRKAA1, PRKCD, PRKCQ, PRKG1, PRM2, PRTFDC1, PSMA6, PSMC3, PTCD2, PTEN, PTGFR, PTGS1, PTPRC, PTPRF, PTPRM, PUM2, RAB33A, RAET1G, RAG2, RB1, RBM38, RBMY1D, RBPJ, RCC1L, RECQL, RGS10, RGS22, RHOD, RIN3, RNASEL, RNF125, ROCK1, RPF2, RPL28, RPS24, RTF1, S100A10, S100A14, S100A8, SALL4, SAP30, SCAP, SCARA5, SCN8A, SEMA3G, SERPINI2, SF3B3, SFMBT2, SFRP1, SGCE, SIRT1, SIRT2, SLC10A3, SLC12A2, SLC12A3, SLC13A2, SLC13A5, SLC16A1, SLC17A7, SLC25A1, SLC2A1, SLC39A13, SLC39A6, SLC40A1, SLC4A11, SLC8A2, SLC9A4, SMARCE1, SNX12, SNX21, SNX22, SOD1, SOST, SOSTDC1, SOX17, SPHK1, SPHK2, SPRED1, SPTA1, SREBF1, SRI, SSTR2, STAB1, STAT5A, STK17A, STX3, STYXL1, SYCP1, SYN1, SYN3, SYNE1, SYNGR3, TAF15, TBX20, TBX3, TCF4, TEK, TFF2, TGFB1, TGM2, THBS1, TLR4, TMEM100, TNF, TNFRSF13B, TNFSF4, TNKS2, TNNT3, TP53, TPBG, TPPP3, TRAF2, TREM2, TRPV4, TSEN2, TSR1, TTLL12, UBE2D3, UBR4, USP17L2, VAV1, VCP, VPS16, VPS18, VPS35, VSTM5, WASL, WDR82, WLS, WNT4, WNT5A, WNT7A, WRNIP1, XBP1, XRCC5, ZBED3, ZBTB32, ZBTB38, ZFX, ZIC1, ZKSCAN5, ZNF283, ZNF502, ZNF510

Column: mmc5.xlsx-h_all_v2022_1_Hs_symbols-Unnamed_391
Genes (492): ACBD7, ACR, ACSL5, ACSL6, ACTA1, ACTN2, ACVR1, ADAM17, ADAM21, ADAMTS10, ADCY10, ADGRE2, AIF1L, AKAP5, AKIRIN1, AKT1S1, ALG6, ALK, ALKAL2, ANGPTL3, ANKLE2, ANXA1, AP3M1, APBA3, APBB1IP, APBB2, APOA4, APOBEC1, APOBEC3G, APOH, ARAF, ARHGAP18, ARHGAP4, ARHGEF19, ARID1A, ATF6, ATG12, ATP11B, ATP11C, ATP13A2, ATP2B4, ATP6V0D1, AVP, BAAT, BAX, BBC3, BBS10, BCL2, BCL7A, BLM, BLOC1S1, BMAL1, BMF, BMPR2, BOLA2B, BRCA1, BTC, C9orf78, CABP2, CACNA1I, CAPN3, CAT, CATSPER4, CAV3, CCAR2, CCDC40, CCL25, CCND2, CCR2, CD1D, CD4, CD40, CDH23, CDK18, CEMIP, CEMIP2, CEP152, CEP57, CFLAR, CHST2, CLDN18, CLEC4E, COTL1, CTDNEP1, CYFIP1, DACT1, DAZ3, DDIT4, DEFB103B, DEFB106A, DENND1C, DENND2A, DERA, DGKI, DICER1, DNAJA1, DNAJC10, DNAJC13, DNAJC5, DOCK10, DOCK8, DOT1L, DPEP3, DPM3, E2F1, EEF2K, EFCAB7, EIF2AK4, EIF3I, ELF5, ENPP3, EOMES, EP400, EPHA8, EPHB6, ERC1, ESD, EVA1A, EVC, EXOC4, EXOG, EXOSC5, FAM8A1, FANCC, FBXO4, FBXO5, FCGR3B, FERRY3, FGFR4, FLNB, FLRT2, FLT1, FMN2, FMR1, FNTA, FUT4, FXR1, FZD1, FZD6, GABRA3, GABRG1, GAD1, GATC, GBA3, GH1, GLRA2, GNAI2, GNB2, GNPNAT1, GORASP2, GPC1, GPC2, GPX1, GRAMD1A, GRIA2, GSK3A, GSTP1, GTF2F1, GUSB, H2AB1, HAAO, HADHA, HAUS5, HEG1, HK2, HLA-DQB1, HLTF, HNF1B, HNRNPC, HOXB6, HOXC13, HRAS, HRG, HSD17B11, HSP90AA1, HSPA6, HSPA8, HSPB1, HTR1D, ID1, IDH1, IFI35, IFNB1, IFT54, IFT57, IGFBP7, IL12A, IL12B, IL13, IL17RA, IL1A, IL1B, IL21, IL33, IL6R, IMPDH2, INHBA, INTS13, IRF3, IRS2, ITCH, ITGA3, ITGAV, ITGAX, ITGB3, JAK3, KAT2A, KCNJ8, KCNK1, KCNK3, KCNMB1, KCNN4, KDM1A, KEAP1, KHNYN, KIF3B, KITLG, KLF4, KLHL17, KMT5A, KMT5B, KRTAP12-3, LAMP1, LAMTOR4, LIN28A, LIPG, LMNA, LMOD2, LOXL2, LPCAT2, LRP4, LRP8, LRRC8A, LRRC8B, LY75, MACROH2A1, MAFA, MAFF, MAP1LC3B, MAP3K7, MAP4K2, MAPRE1, MCIDAS, MCM2, MED18, MIB1, MLXIP, MLYCD, MMP14, MOAP1, MRPL21, MSN, MSX1, MT-ND3, MT3, MTOR, MUC4, MYCBP2, MYD88, MYOZ2, NCKAP1L, NCOA5, NEK1, NEUROD1, NHEJ1, NHERF1, NHP2, NODAL, NOP53, NPHP4, NPM1, NPY2R, NR1H4, NRG1, NSD1, NT5DC3, NTRK2, NUBP1, NUP93, NVL, OGDH, OR10J1, OR11G2, OR13D1, OR2B8, OR2J1, OR4E1, OR4F17, OR4N5, OR5K4, ORAI1, OTP, P2RX3, P2RX6, P4HB, PACSIN1, PAK6, PANK1, PARD3, PARD6B, PCDHGC4, PECR, PEF1, PELP1, PGD, PGK1, PHLDA1, PIK3C3, PIK3CB, PIN1, PKD2L1, PKIB, PLA2G3, PLA2G6, PLEKHA1, PLEKHM2, PLOD3, PLSCR3, PLXNA1, POU4F3, PPIA, PPP1CA, PPP3R2, PRDX1, PRDX6, PRELID3B, PRICKLE4, PRKAA2, PRKACB, PRP4K, PRSS1, PSEN1, PSRC1, PTAFR, PTGS2, PTH, PTPRJ, PTPRS, PYCARD, QNG1, RAB28, RAB3A, RAB5IF, RAET1G, RBMY1E, REM1, RGS12, RGS17, RHBDD1, RHBDF2, RHOC, RICTOR, RNF5, ROBO2, RPE, RPGRIP1, RPL22L1, RPL32, RPS6, RPS6KA5, RRP8, RSRC1, RTEL1, RTN4, S100A9, SAR1B, SCAP, SCGB3A1, SCN9A, SDF2L1, SENP5, SEPTIN8, SERPINE1, SETDB1, SETX, SF1, SF3A2, SF3B1, SFRP2, SGSM3, SHANK3, SHISA6, SIGLEC10, SIN3A, SKI, SKIC8, SKP2, SLAMF1, SLC11A2, SLC12A4, SLC16A2, SLC16A3, SLC17A6, SLC25A33, SLC2A4, SLC34A1, SLC35B2, SLC39A14, SLC40A1, SLC4A9, SLC7A1, SLC7A5, SLC8B1, SLCO2A1, SLMAP, SLPI, SMAD3, SNW1, SOCS1, SOD2, SOX2, SOX9, SPDL1, SPEN, SPINT1, SPIRE2, SPOCK2, SPPL2B, SPX, SRC, SREBF1, SREBF2, SRRM2, SRSF11, SSTR3, STAT6, STC2, STEEP1, SULF1, SYN2, SYNGR2, TBCE, TDRD3, TERF1, TESC, TESPA1, TFCP2L1, TFEC, TFPT, TGFB2, THBS1, TIAM1, TLR1, TLR5, TM7SF2, TMEM131L, TMEM38B, TMEM67, TNP1, TNR, TP53, TPM1, TPRX1, TRAF5, TRAPPC8, TRIM32, TRIM5, TRIM8, TRPC5, TRPM5, TTLL12, TUT4, TYK2, UBE2G1, UNC119, UPF1, USP10, VANGL2, VCAM1, VCY1B, VEGFA, VNN1, VPS13A, VWA2, WASF1, WDR59, WHRN, WLS, WNT3A, WNT5B, WNT6, XIAP, YBX2, YES1, YTHDF1, ZBTB1, ZC3H12A, ZFP36L1, ZFY, ZIC3, ZNF609, ZNF620

Column: mmc5.xlsx-h_all_v2022_1_Hs_symbols-Unnamed_392
Genes (478): AACS, ABCE1, ABRAXAS2, ACACA, ACSBG1, ACSS2, ACTR5, ADAM20, ADAMTSL2, ADNP, AFG2B, ALDH1A2, ALDOB, ALOX5, ALPL, AMBRA1, ANAPC4, ANGPT4, ANK2, ANO3, ANXA1, ANXA2, AP3D1, APP, AQP3, ARG1, ARL6IP1, ARNT, ATF5, ATP2B4, ATP4A, ATP5F1B, AVP, B2M, BAIAP2L2, BAK1, BAX, BCL2, BCL2A1, BID, BIN1, BIRC5, BLOC1S6, BMP2, BRCA2, BRSK1, BTRC, BUB1, C7, CALML5, CAMK1, CAMK2G, CAPRIN2, CASP3, CASQ2, CBX5, CCDC88A, CCND3, CD177, CD1A, CD209, CD3E, CD40, CD40LG, CD63, CDC7, CDK5R2, CDT1, CEP192, CIDEB, CLN6, CLSTN1, CMPK1, COLQ, CRIM1, CTDP1, CXCL6, CXCR4, CYP2S1, DAB2, DAZ2, DDR2, DEFB130A, DERL3, DICER1, DIPK2A, DKK1, DNER, DOLK, DPF2, DSE, DTNBP1, EFHD2, EIF3J, EIF3K, EIF4A3, ELK1, ENPP7, ENTPD7, EPHA6, EPHB1, EPS8, ESPN, ESPNL, ESRP2, ETFA, EVPL, EXOC6B, EXOSC7, FAM20B, FANCD2, FASTKD5, FFAR1, FGF20, FIP1L1, FKBP8, FLRT1, FLT3, FN1, FOXC2, FOXF1, FOXJ3, FOXO3, FRAT2, FUT7, FYN, FZD1, FZD3, FZD7, GABRA4, GABRB3, GABRG2, GAD2, GHR, GINS1, GLRB, GNAI3, GNB3, GNPTG, GPC2, GPD1L, GRB2, GRHL3, GSK3B, GUCY2F, GYS1, GZMB, H2BC6, HADH, HAUS5, HCN3, HDAC1, HDAC11, HEG1, HES1, HEY1, HLA-DQB2, HNRNPD, HOXB7, HOXD10, HOXD3, HRG, HSP90AB1, HSPA1A, HSPB1, HSPG2, IDE, IFIT2, IFNG, IGL, IKZF4, IL12B, IL18, IL1B, IL1R1, IL27RA, IL7, ING2, ING4, INHBB, INPP5K, INTS9, IRF5, IRS2, ITGA11, ITGA4, ITGAX, ITGB2, ITGB3, ITGB5, JUNB, KANK2, KAT2A, KCNJ9, KCNK16, KCNK2, KCNMA1, KCNS3, KCTD10, KCTD5, KIF18A, KIF23, KIF2C, KIFC2, KIN, KRTAP12-4, L1CAM, LAMP1, LAMP2, LAMTOR3, LATS2, LDLR, LEPROT, LGALS9C, LHX2, LILRA5, LMNB2, LUC7L, LVRN, LYN, MACROH2A1, MAP1LC3B2, MAPK1, MAPKBP1, MC2R, MCU, MEN1, MESD, METTL3, MFGE8, MFHAS1, MIB1, MINAR1, MIP, MMRN2, MNDA, MOK, MRPS16, MSX2, MT-ND4, MTBP, MUC3A, MUC5AC, MYC, MYH7B, MYL11, MYOF, MYPN, NAT8, NAV3, NBN, NCF1, NCK2, NDN, NDUFA13, NDUFB11, NEK2, NEURL1, NEUROD4, NF2, NHLRC1, NHP2, NKD2, NNT, NOS1, NR1H4, NR4A2, NR5A2, NRAP, NRP1, NSG1, NSMCE4A, NSUN4, NUDT7, OBSL1, OPHN1, OR10A6, OR11H7, OR2J3, OR4F29, OR4K15, OR56A3, OR6C65, P2RX4, PAFAH1B1, PAFAH2, PAK5, PATL1, PBLD, PCDHGB7, PCGF2, PCOLCE2, PCTP, PDCD1LG2, PDGFB, PGK1, PGK2, PGLYRP1, PICK1, PID1, PIK3CB, PIK3CD, PIP5K1C, PISD, PITPNM1, PJVK, PKHD1, PKP1, PLA2G2C, PLA2G6, PLCE1, PLSCR4, PLXNA2, PLXNA3, PMEL, PNPO, PPARG, PPP1CB, PPP1CC, PRAME, PRKACA, PRKCI, PRSS2, PSMB5, PSMD6, PTCH1, PTEN, PTK2, PTPN22, PYCR1, RAB11FIP1, RAB9A, RAB9B, RAC1, RARA, RBM20, RELN, RGPD1, RGS16, RHOB, RHOD, RHOG, RIMS1, RPA1, RPL6, RPS29, RPS4Y1, RSPH4A, RSPO2, RTCB, RTN1, S100A10, SAFB, SBF2, SCN10A, SCOC, SCT, SDF2L1, SEC31A, SEMA7A, SENP1, SEPSECS, SERINC2, SERPINB2, SERPINE1, SETMAR, SETX, SFRP4, SH3KBP1, SHARPIN, SIPA1L1, SIPA1L3, SIRT2, SIRT4, SIX4, SLC11A1, SLC16A6, SLC22A13, SLC25A40, SLC38A1, SLC38A7, SLC39A14, SLC6A16, SLC8A1, SLC9A1, SLCO1A2, SLIT1, SMAD4, SMARCA2, SMARCAD1, SNCA, SORBS2, SOX10, SPAM1, SPEF1, SPI1, SPIRE1, SPIRE2, SREBF2, SSBP1, SSTR4, STAT1, STK3, SULF1, SUPT4H1, SWAP70, SYBU, SYNE1, SYNGR1, SYNM, SYP, SYT11, TAF15, TARDBP, TBCD, TBK1, TBX20, TCF15, TCF3, TDP2, TDRD7, TERF2, TFF2, TGFBR2, THAP7, TIPIN, TLR2, TMEM106B, TMEM132A, TMEM38A, TMEM98, TMPO, TMSB4Y, TNC, TNFAIP1, TOMM70, TOP2A, TP53AIP1, TPCN1, TPM2, TPR, TRAF3IP3, TRAF6, TRAPPC2L, TRIM41, TRIM72, TRIM8, TRIP12, TRPC7, TSG101, TSPAN6, TSPO, TST, TTYH2, UBASH3B, UBE2G2, UBE2K, UBQLN1, UNC13C, USP8, UTP23, UTRN, VANGL1, VANGL2, VEGFA, VIL1, WAC, WASF1, WASHC4, WASL, WDR35, WNT7A, XRCC6, ZAP70, ZBTB34, ZDHHC11, ZIC1, ZNF615

Column: mmc5.xlsx-h_all_v2022_1_Hs_symbols-Unnamed_393
Genes (482): A1CF, AASDHPPT, ABHD17A, ABL1, ACP6, ACRBP, ACTN3, ACVRL1, ADAM18, ADCY8, ADGRG3, ADNP2, AFF2, AGBL4, AHI1, AKT1, ALOX12, ANAPC16, ANG, ANK3, ANXA2, ANXA9, AOC1, AP3D1, APC, APOBR, APOD, ARHGAP24, ARL13A, ARL6IP4, ARRB2, ARSG, ASPM, ASTN2, ATG101, ATM, ATP5MC3, ATP6V0A2, ATP6V0A4, ATXN3, ATXN7, AVPR1A, BAZ1B, BCL2, BCL2L13, BCORL1, BIRC5, BMERB1, BMP4, BMP7, BMPR2, BNIP3, BRSK1, BUB1B, C19orf12, CALCA, CALCOCO1, CAND2, CAP1, CAPN2, CAPN6, CARD8, CAVIN1, CCDC124, CCL2, CCND3, CCNI2, CD1B, CD200, CD274, CD34, CD4, CD40LG, CD9, CDK11A, CDKL3, CEP68, CHD7, CHMP1B, CLOCK, CNOT1, CNOT12, CNOT7, CPEB3, CTDNEP1, CUL4B, CXCL11, CYFIP1, CYP26B1, CYP4X1, DACT1, DAZ4, DCDC1, DCP1A, DGKI, DHX33, DHX37, DIP2A, DNAJC5, DPF1, DSCAML1, DTL, DUSP29, EFEMP2, EID3, EIF4G3, EPC1, EPHB2, EPO, ERCC1, ERI3, ESAM, ETFB, EXT1, FADS2, FANCE, FATE1, FBXO30, FBXO31, FBXW5, FFAR3, FGD3, FLT3, FLVCR1, FOLR1, FOLR3, FOXD4L1, FOXP1, FRS2, FUCA1, FYN, FZD1, FZD4, GABPA, GABRA5, GABRG3, GAK, GARIN1A, GAS6, GATA6, GBX1, GCSH, GDE1, GFI1B, GFPT2, GHRH, GM2A, GNAL, GNG3, GOLPH3, GPR171, GPR55, GPRIN3, GREM1, GRHL3, GRID2, GSPT1, GZMA, H2BC1, H4C6, HBB, HCN3, HDAC2, HEG1, HHEX, HK3, HLA-DRA, HMCN1, HMGCR, HNRNPU, HOOK2, HOXB8, HOXD4, HSF1, HSP90AB1, HSPA1B, HSPB2, HTR2A, HTRA2, HYAL1, ICOSLG, IFIT1, IFITM1, IFNA7, IFNGR1, IFNK, IFT80, IGFBP5, IGLL1, IHH, IHO1, IL13, IL17RA, IL18, IL2, IL27, IL6, IL7R, ILK, ING2, INHBA, INPP5B, IRF7, ITGA5, ITGA8, ITGB1, ITGB3, ITGB3BP, ITGB7, ITLN1, ITPKB, JAK2, KCNAB2, KCNJ10, KCNK3, KCNMB1, KCNMB2, KCNQ4, KEL, KIF1A, KIF5B, KLHDC10, KLK3, KMT2D, KRTAP10-12, LAMP1, LAMP2, LATS1, LDB1, LEP, LIME1, LRIT3, LRRC43, LTF, MAGEF1, MAPK3, MBL2, MBTD1, MGARP, MGAT5, MINK1, MKKS, MLXIPL, MORC3, MRNIP, MRPS18C, MRPS2, MT-ND4L, MTMR4, MUC4, MUC5B, MXD1, MYC, MYD88, MYO1B, NCOR2, NDFIP1, NEK3, NETO1, NFIB, NHERF4, NIFK, NKG7, NLGN4Y, NME9, NMI, NOS1AP, NOTCH1, NR3C2, NR4A2, NR5A1, NRCAM, NUMB, NUP54, OBSL1, OCRL, ODAD2, OPA1, OPN1MW, OR11H4, OR13C5, OR14J1, OR51M1, OR5T3, OR6C68, OR8B8, OR8J3, OTUD3, OTX1, OVOL2, OXR1, P2RX2, P2RX5, PAK1, PALM3, PCDHGB6, PDCD11, PDE3B, PDGFRB, PDXP, PES1, PFDN1, PGK2, PGLYRP1, PGM5, PHACTR2, PHKA1, PIK3CG, PIK3R5, PINX1, PISD, PKP1, PLCB1, PLCH2, PLEK, PLRG1, PLXNB1, PNPT1, POLR1E, POMT2, PPARA, PPFIA3, PPP1CC, PPP1R9B, PPP2R1A, PRELID1, PRKAG1, PRKCSH, PRKDC, PRODH, PRR5, PSMA5, PSMB6, PSMD9, PTGDR, PTK2, PTK7, PTPRO, PVALB, RAB19, RAB21, RAB3D, RAB41, RAC2, RAD51, RAF1, RAG1, RBM12B, RELA, RELN, RETN, RFC1, RHBG, RHOA, RHOC, RIMBP3B, RING1, RNF112, RNF146, ROCK2, RPA2, RPH3A, RPL7A, RPL9, RPS6KA4, RSAD2, RTBDN, RTN4, RUBCNL, S100A5, SAMD4A, SARM1, SCGB1A1, SCNN1A, SCOC, SCX, SDHA, SDHAF1, SEC24D, SERPINF1, SETD6, SIRT1, SIRT4, SLC11A1, SLC16A5, SLC16A8, SLC1A1, SLC22A3, SLC35A5, SLC39A3, SLC39A8, SLC47A1, SLC4A11, SLC8A3, SMARCA4, SMARCD3, SMPD1, SMURF1, SNAP25, SNW1, SP1, SPECC1L, SRC, SSTR5, ST14, ST8SIA5, STAP1, STAR, STC1, STK4, SULF1, SUN1, SUOX, SUPT6H, SYNGR1, SYPL1, SYT11, TACSTD2, TAGLN2, TARDBP, TASL, TBC1D10C, TBC1D2B, TCF21, TCF7, TEK, TENM3, TESK1, THBS1, THEM5, THPO, THY1, TIGAR, TIMM10B, TLR2, TLR3, TMEM25, TNF, TNFAIP6, TNFRSF11A, TNFSF18, TNFSF4, TP53, TPGS1, TPM3, TPR, TRAF2, TRAPPC11, TRIM32, TRIM72, TRIP11, TRMT10A, TSC1, TTYH1, TYROBP, UBE2H, UBE2N, UBE2S, UBQLN3, UBXN6, VAV1, VKORC1, VPS35, VPS37C, VPS39, VPS41, VPS4B, VTN, VWA8, WDR12, WFDC1, WNT1, WNT7B, YJU2B, ZBTB1, ZBTB16, ZEB2, ZFP36L1, ZGPAT, ZIC3, ZNF703, ZNF841

Column: mmc5.xlsx-h_all_v2022_1_Hs_symbols-Unnamed_394
Genes (483): ABCA13, ACACB, ACE2, ACIN1, ACTB, ACTL6B, ADAM15, ADI1, ADIPOQ, ADNP, AFDN, AFF4, ALAD, ALG6, ALOX15B, ALOX5, ANAPC1, ANKIB1, ANO1, ANXA1, ANXA3, ANXA4, AOAH, APC, APOB, APOD, ARC, ARF6, ARHGEF16, ARHGEF7, ARK2C, ARNT2, ARRB2, ASIC1, ATG3, ATP13A1, ATP2B4, ATP5F1A, ATP6V0D1, AURKAIP1, AXIN1, BABAM2, BAD, BAG4, BAHD1, BAP1, BCL2L1, BCL6B, BCR, BRAF, C8A, CACNA1G, CASP1, CASP2, CASQ1, CAV1, CBL, CC2D2A, CCL11, CCND1, CCR2, CD1C, CD47, CD5, CD59, CDH20, CELF4, CENPN, CEP126, CFAP91, CHD7, CHMP7, CHSY1, CNOT6, CNOT6L, CNTNAP1, COIL, CRB1, CTC1, CTSK, CUL4A, CUL5, CXCL11, CXCL5, CYP4F2, DDX54, DDX60L, DHX30, DKK1, DLGAP2, DNAJA1, DPF2, DUS3L, EFTUD2, EIF2B4, EIF5A2, ELK3, ELP4, ELP5, EPG5, EPPK1, ERBB2, ERCC2, ETFDH, EXT2, F11R, FASLG, FEZF2, FIBIN, FIGN, FIS1, FKBP6, FLNC, FLT1, FLT3, FLT3LG, FMN1, FN1, FOXC1, FOXJ1, FOXK2, FRYL, FSHB, FSTL4, FZD3, FZD6, FZR1, GABRA6, GABRP, GADD45B, GALNT7, GATA3, GBX2, GCFC2, GHRHR, GLI3, GMFB, GNA14, GNAO1, GNG4, GON7, GPM6A, GPR68, GPRC6A, GRB2, GREM1, GRIA1, GRIN1, GRN, GSK3A, GTPBP1, GUCY2D, H2BC17, HARS2, HAS3, HEY2, HGS, HHIP, HLA-DRB1, HLCS, HMCES, HNRNPA3, HOXB9, HOXD8, HPGD, HS3ST4, HSD17B12, HSP90AA1, HSPA1A, HSPA5, HSPD1, HTR2B, HTRA1, ICAM1, ID1, ID3, IFIT3, IFT70A, IGF1, IKBKB, IL15, IL17RA, IL1A, IL20, IL4, IL9, INCENP, INHA, INHBB, INHBE, INSL3, ITGA4, ITGA7, ITGB3, ITIH3, ITPKB, JAK2, JPH4, JUND, KALRN, KAT6A, KCNH4, KCNJ11, KCNMA1, KCNN1, KDM1A, KDM7A, KIAA0319, KIF24, KIF2C, KIF5B, KIR3DS1, KLK3, KLRC4, KNL1, KREMEN1, KRT16, LAMP3, LARP1, LARS1, LATS1, LATS2, LEP, LMTK2, LTK, LTV1, MAGT1, MAP1S, MAP2, MAP2K1, MAPK8, MAPK8IP2, MCAM, MCOLN3, METTL14, MIB1, MLLT1, MLXIP, MME, MOAP1, MPL, MT-ND5, MTCH1, MTCL1, MUC5AC, MUC6, MYH14, MYO18B, MYO1F, MYOD1, MYOZ1, NCOA3, NCOR1, NECTIN1, NEDD9, NGRN, NKX2-2, NLRP11, NME1, NME7, NNT, NOD2, NOS2, NOTCH2, NPRL3, NR5A1, NSMF, NTF3, NUDCD3, NUP58, NXF3, OBP2B, ODF1, OLFM2, OR10C1, OR11H7, OR52E5, OR5AU1, OR6A2, OR8G1, OR8J2, OSBPL1A, OSBPL3, OSGIN2, OSTN, OTX2, OXSR1, P2RX7, P2RY8, PACSIN1, PAK1, PAK2, PAX8, PAXIP1, PCDHGB5, PCSK7, PDE6B, PDGFD, PELO, PEX3, PFDN2, PGM1, PHF24, PHKA2, PHLDB2, PI4KB, PIAS1, PIAS2, PID1, PIGP, PIK3R1, PITX1, PKP2, PLA2G2D, PLEKHA1, PLXNB3, PPARD, PPME1, PPP1R1A, PPP1R9B, PRIM2, PRKACA, PRKAR1A, PRKG2, PRKN, PSMD10, PSME3, PTAFR, PTEN, PTGER2, PTK2B, PTPN11, PTPRC, QKI, RAB26, RAB5A, RAB8B, RAD17, RAG2, RAP1GAP2, RAP2A, RAP2C, RBSN, RFC2, RGPD8, RIOK2, RNF213, RNF31, RNF34, RNH1, ROCK1, RP1L1, RPA3, RPL13A, RPL15, RPL26L1, RPL39L, RPS15, RPSA, RPUSD3, RRP1B, RUNX2, S100B, SACM1L, SARAF, SATB1, SCNN1B, SDHB, SEMA4C, SEPTIN11, SERINC1, SERPIND1, SERPINF2, SERTAD1, SESN2, SF3B1, SHISA5, SHISA8, SHROOM2, SIRT4, SLC16A4, SLC22A2, SLC34A1, SLC44A4, SLC9A1, SMAD3, SMAD6, SMAP1, SMARCA2, SMARCB1, SMC1A, SMC3, SMDT1, SMO, SMURF1, SNAPIN, SNCA, SNTA1, SOCS3, SOCS5, SOD1, SOX4, SP100, SPATC1L, SPHK2, SPOCK2, SPRED3, SPTBN4, STAP1, STAT5B, STK11, STMN1, STOML2, STX1A, SULF1, SUMO1, SUN1, SUPV3L1, SUV39H1, SUZ12, SYNDIG1, SYT1, SYT11, SYT12, TAF12, TANC1, TARDBP, TAS2R43, TAS2R60, TCF7L2, TCL1B, TENM2, TERF1, TFAP2A, TGFA, TGFBR1, TIAM1, TIE1, TIMM13, TLR4, TMSB4X, TMX4, TNF, TNFAIP3, TNFSF10, TNFSF18, TOMM5, TPM4, TPSAB1, TRAPPC8, TRIM49B, TRIO, TRPA1, TRPM2, TSG101, TTLL5, UBQLN2, UBXN8, UNG, USP34, VAV1, VCAM1, VPS13C, VPS16, VPS18, VPS33A, WIPI1, WNK4, WNT10B, WNT3A, WNT8A, WWC1, XDH, XRCC6, YTHDF3, ZDHHC1, ZFPM2, ZNF24, ZNF292, ZNF396, ZNF763, ZNRF3, ZP3

Column: mmc5.xlsx-h_all_v2022_1_Hs_symbols-Unnamed_395
Genes (473): AADAT, ABCB10, ABCC11, ABL1, ABLIM2, ACSM2B, ACTG2, ACTN3, ADA2, ADAM17, ADAM9, ADGRL1, ALDH6A1, ALPK3, ANAPC11, ANGPTL2, ANGPTL6, ANXA2, ANXA8, AP3B1, APC, AQP4, AR, ARHGAP45, ARHGEF10, ARSB, ASH2L, ATG12, ATL2, ATP5F1B, ATP5IF1, ATP6V0A2, ATP6V1B1, AXIN2, BAX, BBS4, BCL2L2, BCL6, BGLAP, BICD1, BIN1, BIRC2, BOD1, BOK, BTD, C3, C4BPA, C8B, CACNG4, CALCOCO1, CALD1, CASK, CASP3, CASQ2, CAV1, CBLN1, CCDC154, CCND1, CCNL2, CCNT1, CD1D, CD1E, CD36, CD6, CD74, CDC26, CDCA5, CDKL2, CENATAC, CEP19, CERS2, CHD8, CHMP1B, CHMP2A, CKAP2, CLDN15, CNTN2, CORO6, CRLS1, CRNKL1, CRTC1, CUL3, DHFR, DPH3, DTNBP1, DUSP22, DYNC2I2, EIF2B3, ELAC2, ELF1, ELK4, EPGN, EPX, ERBB3, EREG, EXOSC7, EXOSC9, EXTL2, EYA1, F2, FAM156B, FANCB, FASTKD2, FBXL17, FCER1G, FGF23, FGF3, FLT3, FLT4, FNIP2, FNTA, FOS, FOXC2, FOXE1, FOXG1, FOXH1, FOXJ1, FOXO1, FUT1, FXYD7, FZD5, GAB1, GABRB1, GABRR1, GARIN1B, GATA1, GATA4, GBP1, GCLM, GDI1, GGCX, GHSR, GMFG, GNAI1, GNAQ, GNG5, GOLGA7B, GORAB, GPR37, GPR42, GPRC5D, GRIA2, GRIN2A, GSK3B, H3C6, HAMP, HAS1, HAUS2, HCRT, HDAC2, HEY2, HIPK1, HLA-A, HLA-DRB3, HLCS, HMCES, HMGCS2, HOXC4, HOXD9, HRAS, HS3ST3B1, HSPA1B, HSPA2, HSPE1, HTR3B, HTT, ICE1, ID2, IFITM3, IFNA1, IFNE, IFRD1, IGF1, IGL, IL10, IL18, IL1B, IL21, IL4R, IL6ST, INF2, INHBA, INO80D, INPP5B, INPP5K, INSIG1, IPO5, ITCH, ITGA9, ITIH4, JAK1, JAK2, JAK3, JMJD8, JPH2, KAT14, KATNAL2, KCNAB2, KCNE2, KCNH3, KCNJ12, KCNJ8, KCNMB1, KCNN2, KDM1A, KIF1B, KIRREL1, KIT, KLHDC2, KRT17, LAPTM5, LDLR, LGALS3, LGALS9, LGMN, LHCGR, LHX3, LIG1, LPIN2, LRRTM1, LYN, MACF1, MACIR, MAD2L1BP, MAGEA2B, MAGI2, MAK16, MAP3K5, MAPK7, MAPK9, MAPRE1, MBL2, MCIDAS, METTL2B, MFN2, MGRN1, MIA3, MLC1, MMP2, MMP26, MMP9, MOB4, MORC2, MRTFA, MT-ND6, MTCH2, MTOR, MTREX, MUC6, MUC7, MYADM, MYBPC3, MYOC, MYOG, NCAPH, NEK1, NKX2-1, NKX6-1, NME2, NME5, NMUR2, NOC4L, NOL3, NOTCH2, NOX4, NR4A3, NRARP, NRIP1, NSUN6, NTF3, NTF4, NTNG2, NUCKS1, NUF2, NUPR1, OBP2A, ODF2, OPN4, OR11H12, OR11H4, OR13A1, OR2I1, OR4M2, OR51G1, OR6C70, ORC1, OTULIN, OXCT1, P4HA3, PAK2, PALLD, PAM16, PARP9, PAX2, PAXIP1, PCDHGB3, PCYT1A, PDPK1, PFDN4, PHIP, PHKG1, PHLDB1, PIK3R2, PIK3R5, PKP2, PLA2G5, PLEC, PLEKHA3, PLN, PMP22, PPIG, PPP1R15B, PPP1R2, PPP1R26, PRAMEF4, PRB2, PRDM6, PRDM9, PRICKLE4, PRKACA, PRKACB, PRKAG2, PRKAR1B, PRKAR2B, PRKCB, PRKN, PRND, PROX1, PSEN1, PSMB7, PTAFR, PTCH1, PTGDR, PTGER4, PTK7, PTRH2, PUM2, RAB36, RAB3A, RAC1, RAD21, RAPGEF2, RASSF9, RB1, RET, RFC3, RGCC, RGS21, RHOA, RNASE10, RP2, RPL23A, RPL27, RPL36, RPP21, RPS3, RPS3A, RPTOR, RTBDN, RYBP, S100A13, S100A8, SALL4, SART1, SCAPER, SCFD1, SCIMP, SCML4, SCNN1D, SCX, SDHC, SEMA6D, SETD7, SH3KBP1, SIK2, SIRT3, SLC11A1, SLC16A3, SLC16A8, SLC39A9, SLC41A2, SLC44A1, SLC4A5, SLC6A3, SLC7A5, SLC8A1, SLCO4A1, SMAD4, SMARCA4, SMARCC1, SMDT1, SMTNL2, SOBP, SOD1, SORL1, SOX11, SOX8, SPARC, SPART, SSTR4, STAM, STX16, STX4, SULF2, SUMO1, SURF4, SYNE2, SYT4, TAB2, TAOK3, TAPBPL, TAS2R46, TBC1D10A, TBC1D24, TBX21, TCF12, TEX13B, TFDP3, TGFA, TGFB1, TGFB3, THNSL2, TIA1, TIAM1, TIMM10, TLR3, TLR5, TMEM130, TNF, TNFRSF11A, TNFRSF1A, TNFSF11, TNIK, TNIP2, TOLLIP, TRAF3, TRAF7, TRAPPC9, TRIM32, TRIM72, TSC2, TUBA3C, TUBB8, TYK2, UBQLN1, UBXN7, UCHL1, UCN, UNC5A, UPP1, VEGFA, VSIR, WDR6, WEE1, WNT8B, WWC2, XBP1, XCL1, XIAP, YTHDF1, YTHDF2, ZBED1, ZBED3, ZBP1, ZBTB38, ZDHHC4, ZDHHC8, ZFP36L2, ZFP82, ZNF335, ZNF33A, ZNF451, ZNF706

Column: mmc5.xlsx-h_all_v2022_1_Hs_symbols-Unnamed_396
Genes (479): ABCB10, ABCC8, ABCD1, ABITRAM, ABL2, ACAA1, ACTN1, ACTN2, ACVR1, ACVR1B, ADAM2, ADAM7, ADCY10, AFG1L, AKT1, ALG5, ALK, ALOX15, ANKRD27, ANTXR1, ANXA1, ANXA9, APLP2, APPL1, AR, ARF1, ARG1, ARHGAP18, ARID1A, ARL3, ARPC1B, ARPIN, ARRB1, ASF1B, ATF3, ATF6, ATP5F1A, ATP5F1C, ATP6V0A4, ATP7A, AURKA, AVP, AVPR1B, BBIP1, BCL2, BCL2L1, BCR, BECN1, BICD1, BIRC7, BRD4, BSN, BTBD1, C1QBP, C4BPB, C8G, CAB39, CACNA1E, CALM3, CALR, CAMTA1, CAV3, CBY1, CC2D2A, CCL21, CCNT2, CD101, CD1E, CD4, CD47, CD81, CDC40, CDC42EP4, CDCA8, CDK19, CDK5RAP2, CDK5RAP3, CEP131, CEP135, CFAP100, CRB2, CRLF3, CRTC3, CSRNP1, CTDNEP1, CTDP1, CX3CL1, CXCL10, CXCL13, CXCR2, CYB5R1, CYP39A1, DAZ3, DAZAP2, DCAF8, DCXR, DDX55, DENND2B, DIS3, DLG5, DNAJB2, DOCK5, DTWD1, DYNLRB1, ECPAS, EFEMP2, EIF2B2, ENDOD1, EPHB3, ERBB4, EXOC7, EYA2, F2R, FAM110A, FANCF, FERMT3, FFAR2, FKBP3, FLT4, FOSL1, FOXC1, FOXC2, FOXL2, FOXM1, FRZB, FZD1, GABRB2, GABRR2, GATA2, GATA6, GDF3, GDI2, GEM, GFI1, GJA1, GLRB, GLRX2, GNA14, GNAS, GNG7, GOLGA8N, GPER1, GPM6B, GPSM1, GRIA3, GRIN2B, GRK1, GSN, GTF2F2, GTPBP3, GUCY2D, H4C13, HACD1, HAP1, HAS2, HFE, HGF, HIP1R, HIPK2, HLA-DMA, HLA-DRB4, HMCES, HMCN1, HMGCL, HNRNPUL2, HOXC5, HOXD10, HP, HS3ST3A1, HSP90AA1, HSP90AB1, HSPA5, HSPB1, ID1, ID3, IFNA2, IFNAR1, IGF1, IGF1R, IGLL1, IL11, IL1R1, IL1RN, IL6, ILK, INHBB, INS, INSL3, ITCH, ITGA3, ITGAD, ITM2C, ITPR1, JAK1, JAK2, JAK3, JMJD6, JPH4, JUN, KANK1, KAT2A, KCNAB3, KCNJ13, KCNN1, KCNN3, KHSRP, KIFAP3, KIT, KLRC1, KPNA7, KRT34, KRT5, KRTAP5-1, LGMN, LGR6, LHCGR, LIF, LILRA4, LMX1A, LRP1B, LRRTM3, LTB4R2, MACIR, MAD1L1, MAOB, MAP2K6, MAPK8IP2, MAPKAPK2, MASTL, MBIP, MDC1, MED10, MEF2A, MEIOSIN, METTL16, MFGE8, MIF4GD, MMP12, MNAT1, MRPL2, MTRR, MUCL1, MYBPC1, MYH2, MYOCD, NABP1, NCAPG2, NCK2, NCKAP1L, NCOA2, NCSTN, NDN, NECTIN3, NEK2, NEU2, NEXMIF, NFASC, NKAP, NLRC4, NME2, NME3, NMNAT3, NOD2, NOP53, NPNT, NPSR1, NPTXR, NR1H2, NR2E1, NR4A1, NTF4, NTRK1, NUDT7, NUP210, OBSCN, ODF2L, OPN3, OR10A3, OR11H12, OR2A2, OR2S2, OR2V1, OR4F21, OR4F6, OR5H6, OTUD7B, OXTR, P2RX4, P2RX7, PAK3, PAX2, PCDHGB2, PDGFB, PDSS1, PFAS, PFDN5, PFN3, PGM2, PHKG2, PHOX2B, PHYH, PLA2G10, PLCB1, PLPP1, PLPP2, PLXNA3, PLXNB1, PLXND1, PML, PNPLA1, PNPLA3, PPAT, PPFIA2, PPIL3, PPP1R3A, PPP1R9B, PPP2R5B, PPRC1, PRDM16, PRKAG3, PRKCB, PRKCG, PRMT2, PRTN3, PSEN2, PTDSS1, PTEN, PTGER3, PTGFR, PTH, PTK2, PTK7, PTPN1, PTPRJ, PYGO2, RAB11B, RAB27A, RABEP1, RABGEF1, RAC3, RAD51, RARA, RASSF5, RFC4, RGPD6, RGS2, RHOQ, RHOT2, RNASE10, RNASEH1, RNF138, RNF185, RNF216, RPL13A, RPL24, RPL37, RPS3, RRM1, RSL24D1, RUNX1, S100A9, SCGB1A1, SCN1A, SCNN1G, SCO2, SCRIB, SDHD, SEC16A, SEC61A2, SELENON, SEMA3D, SEMA4C, SEMA5A, SESN2, SF3A2, SFTPD, SHANK3, SHROOM3, SIRT1, SKOR1, SLAIN2, SLC12A1, SLC39A10, SLC40A1, SLC47A1, SLC4A11, SLC6A4, SLC6A5, SLC7A11, SLC8A3, SLCO3A1, SMAD5, SMAD7, SMARCB1, SMARCC2, SMG5, SNCA, SNRNP200, SNX5, SOD2, SORL1, SOX10, SOX2, SPECC1L, SPSB1, SRC, SRI, STK26, STYXL1, SYK, SYT5, TAC4, TACR1, TAOK1, TARDBP, TARM1, TAS2R42, TBC1D24, TBXA2R, TCF15, TECR, TERT, TEX13A, TFEB, TGFB1I1, TGFBR1, TGM1, THOC2, TIMM9, TJP1, TLR4, TMEM119, TMEM131L, TMEM63B, TMF1, TMSB10, TNF, TNFAIP3, TNFRSF1B, TNRC6C, TNS4, TRAF6, TRIM46, TRIP6, TSC2, UBA52, UBE2S, UBR2, UFD1, UFL1, UNC13A, UNC13C, UROD, USP15, USP47, UTP6, VAV1, VCL, VENTX, VTN, WAC, WDTC1, WHRN, WNT11, WRAP73, XRCC6, YEATS4, YY1, ZBTB7C, ZDHHC4, ZDHHC6, ZFP30, ZFP57, ZHX2, ZMIZ1, ZNF33B, ZNF493, ZNF620, ZNF703
